Paper: PMC4733373
Gene lists read by software from the paper's tables and supplementary files (Rummagene). Names were converted to human gene symbols, whatever the organism studied; row order is not kept.

Column: 10-1055-s-0035-1550340.nxml--Level
Caption: approaches.31 Occipitocervical fixation was done. At 78-month follow-up, they reported no evidence of disease. **Table 1**  Literature summary of pediatric cervical spine osteoblastomaC2C3C5C4C7C6 (recurrent tumor)
Genes (5): C2, C3, C4A, C5, C7
